Paper: PMC11093245
Source: Rummagene, which extracts columns of genes from supplementary tables. Genes are given as human symbols even where the study used another organism, and not in the table's order.

Column: ACN3-11-1310.nxml-Table_2-Gene
Genes (25): ZNF587B, HBD, CFHR5, ACTA1, CELSR2, XPOT, FGG, CRP, CLEC3B, CELSR1, SAA2, FN1, VWF, SAA1, SIGLEC16, TMEM198, MYH4, ABCB9, HBB, APCS, TPM2, AQR, HP, FGB, FGA

Column: ACN3-11-1310-s005.xlsx-Proteins-Unnamed_3
Genes (368): HRG, LCP1, KRT17, THBS1, PRG4, ATRN, CPN1, GPSM2, ERCC6, SFPQ, IGFBP2, RPL17, BAHD1, F5, TK2, GSDMA, MARK4, CFHR1, OLFM1, FLG, HP, CPN2, ZBTB17, FETUB, ZNF350, APOH, IGFALS, APOC3, MBL2, PON1, S100A9, RARRES2, BHMT, AZGP1, F11, HGFAC, C3, CST3, APOB, RNASE1, GP1BA, LTF, HBB, CNDP1, CRISP3, TGFBI, MYH4, PRSS3, FGB, KRT83, PKP1, APMAP, NPM1, F2, KRT35, EEF2, CETP, IL19, CTBS, PROZ, PROS1, MIX23, CRTAC1, PCSK9, C5, APOA2, CTSG, VSIG4, LRG1, TFRC, PCOLCE, PTGDS, SERPINA4, ALB, MAN1A1, KRT14, ORM1, ASIC3, PUS7, SAA1, NEB, KRT9, DCD, SPRR2D, KRT1, LYVE1, FGL1, RPL15, CFI, CFHR5, SPARCL1, IGLL1, MYH7, A1BG, VWF, FN1, IGFBP6, ORM2, TTR, ZMYND11, GAPDH, SFN, SBSN, ATAD2, SLC5A1, VCAM1, ZNF587B, S100A12, HPX, C1S, SERPINF1, KNG1, PRAP1, ACTB, AFM, SEMG2, APOL1, LPA, TUBB2A, XPOT, SLC45A1, TADA2B, CFL1, FCN2, PGK1, MASP2, SEMG1, C1QA, CA1, KRT16, F9, CAT, PRG2, CD44, TMEM198, CALML5, LDHB, CCDC73, SERPIND1, SAA2, MYL11, F7, CFHR2, HSPB1, SELENBP1, ANG, CD14, C4BPB, CFHR4, KXD1, SERPING1, C9, ITIH3, ITIH4, MGP, GSTM1, PZP, UBA52, TLN1, BCHE, NDST4, PLA2G7, HSPG2, MED30, FCN3, PEPD, BLVRB, HLA-A, KRT86, CP, CHL1, TELO2, THBS4, CHMP4B, CD163, SERPINA1, ENO3, MMP2, CCDC97, LRRC15, BRMS1, S100A6, BPIFB1, ECM1, F13A1, PI16, FBLN1, CAMP, PROCR, RBP4, GC, SERPINB3, SAA4, CA2, APOF, ITIH2, PLTP, ALDOA, C6, APOC1, LYZ, FGA, APOA4, LBP, F10, C1orf56, MSN, PKM, CPS1, PDK3, COMP, GSTP1, LRP1, APOA1, LGALS3BP, MYH1, PCNT, S100A7, FLG2, APCS, SOWAHC, MYEF2, PROC, REG1A, PON3, ACTBL2, PRDX1, HBD, CNTFR, IGF1, MAP3K4, QSOX1, PCYOX1, KRT82, AGT, GPX3, HSP90AA1, PF4, CACNA1F, PRDX2, H2BC21, C8G, TSPAN14, DBH, KRT34, DRP2, CDH5, ENPP2, SHBG, NME1, FGG, TMPRSS11D, APOC4, SPP2, BLTP2, GGH, POSTN, SERPINB4, SOD3, CFHR3, AQR, KLKB1, PPBP, ACTN3, LCAT, F13B, PGLYRP2, SERPINA7, FCGR3A, KRT10, KRTDAP, CDCP1, C8A, CRP, BPGM, HABP2, IGFBP3, VTN, TMSB4X, CLEC3B, CELSR2, TPM1, S100A8, RAB11A, DNHD1, KRT85, AMBP, JCHAIN, CLU, ITIH1, TIGD7, CD5L, APOD, IGF2, KPRP, TPM2, H1-3, CFH, YWHAZ, BTD, HPR, PPIA, C4BPA, GPLD1, BASP1, TPI1, NUMA1, C1QC, ABCC2, CFP, SERPINA3, CELSR1, ICAM2, LAMP2, PLXDC2, PSAP, SELENOP, GSN, ALDOB, F8, TUBA3C, COL1A2, C7, F12, SELL, KRT5, C8B, ENO1, IGFBP4, COL18A1, WWC3, ABCB9, HBG1, ERN1, AHSG, EFEMP1, APOE, NCAM1, COLEC11, PIGR, HRNR, AKAP9, KRT8, MASP1, CCDC88C, ANXA1, SERPINC1, CPB2, VIM, KRT6B, ACTA1, LARGE2, APOC2, ADIPOQ, PLG, H2AC20, LUM, FAM193B, MYH8, MOV10, SERPINA5, ADARB1, EEF1A2, KRT2, A2M, DSP, F11R, TF
